Gene lists read by software from the paper's tables and supplementary files (Rummagene). Names were converted to human gene symbols, whatever the organism studied; row order is not kept.

Genes (7): NT5E GAPDH IL6 CD14 VCAM1 CD34 MALT1
Column: 41598_2024_Article_66299.nxml-Table_1-Gene

Paper: PMC11258134
